Paper: PMC4991491
Source: Rummagene, which extracts columns of genes from supplementary tables. Genes are given as human symbols even where the study used another organism, and not in the table's order.

Column: oncotarget-07-20773-s003.xlsx-S5-Table_S5_a_Human_and_b_mouse_cluster_metagenes
Caption: respectively, and genes deemed as key drivers of the clustering (meta-genes) are listed in **Tables S5A (human) and S5B (mouse)**
Genes (1269): A2M, A2ML1, AADAC, AARD, ABCA1, ABCA13, ABCC11, ABCC3, ABCC8, ABTB3, ACAN, ACKR3, ACOX2, ACSL5, ACTA1, ACTG2, ACTL6B, ACY3, ADAM23, ADAM33, ADAMTS1, ADAMTS10, ADAMTS15, ADAMTS9, ADAP2, ADCY2, ADD2, ADGRB1, ADGRE2, ADGRF1, ADGRF4, ADGRF5, ADGRG2, ADH7, ADORA1, AEBP1, AFF3, AGR2, AGR3, AGT, AIM2, AJAP1, AKR1B10, AKR1B15, AKR1C1, AKR1C2, AKR1C3, AKT3, ALB, ALDH1A1, ALDH1A3, ALDH3A1, ALDH3B2, ALDOB, ALKAL2, ALOX12, ALOX5AP, ALPK3, ALPL, AMIGO2, ANGPTL1, ANGPTL2, ANKRD18B, ANKS1B, ANKS4B, ANPEP, ANTXR1, ANXA10, ANXA13, ANXA8, ANXA8L1, AOC1, APBA2, APBB1IP, APCDD1, APOA1, APOBEC1, APOBEC3G, APOL4, AQP5, AR, ARHGAP15, ARHGAP40, ARHGAP9, ARHGEF38, ARHGEF6, ARL14, ARSI, ARSJ, ARSL, ART3, ASB2, ASCL1, ASPG, ATP10A, ATP10B, ATP12A, ATP1A3, ATP6V0A4, AXL, AZGP1, B3GALT5, B3GNT6, BAALC, BARX1, BATF, BATF3, BBOX1, BCAS1, BCL2A1, BCL2L15, BCL2L2-PABPN1, BEAN1, BEX1, BGN, BHMT2, BIN2, BIRC3, BLK, BMP2, BNC1, BNC2, BOC, BPI, BPIFA1, BTBD17, BTK, BTNL3, BTNL8, BTNL9, C1QTNF5, C2CD4A, C2CD4D, C4BPA, C4BPB, C5AR2, CA3, CA8, CABP4, CABP7, CACNA1B, CACNA1H, CACNA2D1, CADPS, CALB1, CALCA, CALD1, CALML3, CALML5, CAMK4, CAMKV, CAPN8, CAPN9, CAPNS2, CARD11, CASP14, CATSPER1, CAV1, CBLN1, CCDC3, CCDC68, CCDC8, CCL15, CCL2, CCL20, CCL22, CCL24, CCL26, CCL3, CCL4, CCN2, CCNA1, CCND2, CCNP, CCR10, CCR7, CD109, CD19, CD200, CD22, CD27, CD274, CD300A, CD38, CD40, CD48, CD52, CD53, CD70, CD74, CD79A, CD79B, CD80, CD86, CDA, CDH13, CDH17, CDH2, CDH6, CDHR2, CDHR5, CDK5R2, CDSN, CDX1, CDX2, CEACAM5, CEACAM6, CEBPA, CELF3, CELF4, CEMIP, CERS3, CES1, CFD, CFH, CFI, CFTR, CH25H, CHGA, CHGB, CHI3L1, CHI3L2, CHP2, CHRD, CHRDL2, CHRM1, CHRM4, CHRNB2, CHST2, CHTF8, CITED1, CLCA2, CLDN16, CLDN2, CLDN6, CLDN8, CLDN9, CLEC17A, CLEC2B, CLEC7A, CLGN, CLIC5, CLIC6, CLPSL1, CLPSL2, CLRN3, CLSTN2, CLVS1, CNTFR, CNTN1, CNTN2, COL11A1, COL12A1, COL17A1, COL18A1, COL1A2, COL22A1, COL23A1, COL26A1, COL2A1, COL3A1, COL4A1, COL4A2, COL4A3, COL4A5, COL4A6, COL5A1, COL6A1, COL6A2, COL8A1, COL9A1, COX4I2, COXFA4L2, CP, CPLX2, CPXM1, CPXM2, CRABP1, CRCT1, CREB3L1, CREG2, CRHR1, CRIPTO, CRISP3, CRTAC1, CRYAB, CRYBA2, CSF2, CSF2RA, CSPG4, CST1, CST6, CSTA, CT83, CTNND2, CTSE, CXCL10, CXCL13, CXCL14, CXCL17, CXCL2, CXCL5, CXCL6, CXCL8, CXCL9, CXCR3, CYP24A1, CYP2C18, CYP2C9, CYP2S1, CYP2W1, CYP3A5, CYP4F11, CYP4F12, CYP4F3, CYTIP, CYYR1, DAAM2, DACH1, DACT2, DAPL1, DCDC2, DCHS1, DCLK2, DDC, DENND2C, DHRS9, DIRAS1, DISP3, DKK3, DLGAP3, DLK1, DLL3, DLX5, DLX6, DMBT1, DMRT2, DNAJB13, DNAJC12, DNALI1, DNASE1L3, DOC2B, DOCK10, DOCK2, DOK5, DPEP1, DPYD, DPYSL5, DRD2, DSC3, DSG1, DSG3, DUOX2, DUOXA1, DUSP26, DYSF, DZIP1, EBI3, EDAR, EDIL3, EEF1A2, EFHD1, EFS, EGFL6, EGFLAM, ELAPOR1, ELAVL2, ELAVL3, ELAVL4, ELF5, ELFN2, ELN, ELOVL2, EMX2, EN1, ENHO, ENTREP1, EPB41L3, EPHA10, EPHA8, EPHX3, EPS8L3, EPSTI1, EREG, ERLN, ERN2, ERP27, ESR1, EVA1A, EVI2B, EXTL1, EYA4, F5, F7, FABP1, FABP7, FAM107A, FAM162B, FAM180A, FAM20A, FAM25A, FAM3D, FAP, FAT2, FBLL1, FBLN5, FBN2, FBN3, FBP1, FCER2, FCGBP, FCRL5, FCRLA, FDCSP, FER1L6, FERMT1, FETUB, FGA, FGB, FGD2, FGF18, FGFBP1, FGG, FGL1, FGR, FIBCD1, FLI1, FLNC, FLRT2, FMO2, FMOD, FNDC1, FOLH1, FOLR1, FOXA2, FOXA3, FOXC1, FOXE1, FOXF2, FOXG1, FOXI1, FOXJ1, FOXL2, FOXN1, FOXQ1, FRMD3, FRZB, FSD1, FST, FUT3, FUT6, FXYD1, FXYD6, FXYD7, FZD10, G0S2, GABRB3, GABRP, GAL3ST1, GALNT16, GALNT17, GALNT4, GALNT5, GAS1, GASK1A, GASK1B, GATA3, GATA6, GBP4, GBP5, GBP6, GCNT3, GCSAM, GDA, GDF15, GFRA1, GJA1, GJB1, GJB2, GJB4, GJB5, GJB6, GJC3, GLIS3, GLYATL2, GMFG, GNA14, GNAO1, GNG11, GNG2, GNG8, GOLT1A, GP1BB, GPA33, GPM6B, GPNMB, GPR162, GPR173, GPR183, GPR35, GPR39, GPR87, GPX2, GRAP2, GREB1, GRIK5, GSDMC, GUCY2C, GYPC, HAP1, HBQ1, HCAR2, HCK, HCLS1, HECW1, HEPACAM2, HEPH, HGD, HGF, HHLA2, HIF3A, HKDC1, HLA-DMB, HLA-DOA, HLA-DOB, HLA-DPA1, HLA-DPB1, HLA-DQA1, HLA-DQA2, HLA-DQB1, HLA-DQB2, HLA-DRA, HLA-DRB5, HMCN1, HMGCS2, HNF1A, HNF1B, HNF4A, HNF4G, HOPX, HORMAD1, HOXA10, HOXA11, HOXA13, HOXB5, HOXB8, HOXC13, HOXD10, HOXD11, HOXD13, HOXD9, HPCA, HPN, HR, HRCT1, HS3ST1, HS3ST6, HSD17B2, HSPB8, HSPE1-MOB4, HUNK, ICAM2, ICAM4, ID4, IDO1, IFI16, IFI44L, IFNG, IGF1, IGF2, IGFBP5, IGFBP7, IGFBPL1, IGFL1, IGSF11, IGSF21, IHH, IL10, IL12RB2, IL16, IL17C, IL1A, IL1B, IL1RN, IL2RB, IL2RG, IL33, IL34, IL36G, IL36RN, IL4I1, IL6, INA, INHBA, INHBE, INKA1, INPP5D, INSM1, IQGAP2, IRAG2, IRF4, IRF8, IRX1, IRX3, IRX4, IRX5, ISLR, ITGAL, ITGB2, ITIH5, ITM2A, ITPRIPL1, IVL, IYD, JAKMIP2, JCHAIN, JPH2, KANK4, KBTBD11, KCNE3, KCNG1, KCNJ15, KCNJ16, KCNK15, KCNK3, KCNK9, KCNMB1, KCNQ2, KDR, KIAA0408, KIAA1755, KIF19, KIF1A, KIF5A, KIF5C, KIRREL2, KISS1, KISS1R, KIT, KLC3, KLHDC7B, KLHDC8A, KLHL14, KLK10, KLK12, KLK13, KLK5, KLK6, KLK7, KLK8, KLK9, KPNA7, KRT1, KRT13, KRT14, KRT15, KRT16, KRT20, KRT23, KRT31, KRT4, KRT5, KRT6A, KRT6B, KRT6C, KRT75, KRT78, KRT81, KRT83, KRTDAP, LAMA1, LAMP5, LAPTM5, LCE3D, LCE3E, LCN15, LEFTY1, LGALS4, LGALS7, LGALS7B, LGI3, LGR5, LGSN, LHB, LHFPL7, LHX1, LILRB1, LIMS2, LINGO1, LMO3, LMX1B, LPAR3, LPL, LRG1, LRRC26, LRRC31, LRRC4, LRRN4, LRRTM1, LSAMP, LSP1, LST1, LTA, LTB, LTBP2, LTF, LUM, LY6D, LY6G6C, LY6G6D, LY86, LY96, LYNX1, LYPD1, LYPD2, LYZ, LZTS1, MAF, MAGEA1, MAGEA10, MAGEA12, MAGEA4, MAL, MALL, MAPT, MARCO, MATK, MB, MDGA1, MECOM, MEF2C, MEI1, MEOX1, MEP1A, MFAP4, MFAP5, MGAT3, MGAT5B, MGP, MIA, MMP1, MMP10, MMP2, MMP24, MMP28, MMP7, MMP9, MNDA, MOGAT3, MOXD1, MPPED2, MRAP2, MS4A1, MS4A8, MSC, MSI1, MSLN, MSX1, MT-ND4, MT1A, MUC12, MUC13, MUC15, MUC16, MUC17, MUC19, MUC2, MUC21, MUC3A, MUC4, MUC5B, MUC6, MUCL1, MYBPC1, MYO1A, MYO1G, MYO7B, MYOM3, MYT1, MYZAP, MZB1, NAPSA, NCAM1, NCCRP1, NCF1, NCF4, NCKAP1L, NCMAP, NDRG2, NECAB2, NEUROD1, NEUROD2, NFASC, NGFR, NHERF4, NIPAL4, NKAIN1, NKD1, NKX2-1, NKX2-5, NKX2-8, NMNAT2, NNMT, NOS1, NOS2, NOVA1, NOX1, NOXO1, NPAS3, NPR1, NPR3, NPTX1, NPY, NPY1R, NR1I2, NRG1, NRN1, NRP1, NRXN1, NRXN2, NSG1, NT5E, NTF3, NTF4, NTNG2, NTRK2, NTRK3, NTS, NXPH3, OBP2B, ODAM, OGDHL, OLFM1, OLFM4, OLFML3, OSMR, OTX2, P2RY1, P2RY10, P2RY6, PADI1, PADI2, PADI3, PAEP, PAGE2, PANX2, PARP15, PARVG, PCDH7, PCK1, PCP4, PCSK2, PCSK9, PDE2A, PDK4, PDLIM3, PDPN, PDX1, PDZD4, PDZK1IP1, PDZRN3, PEG3, PELI2, PGAP4, PGBD5, PGLYRP3, PGLYRP4, PHF21B, PHGR1, PHOX2B, PHYHIPL, PI3, PIANP, PIGR, PIP, PIP5K1B, PKD1L2, PKP1, PLA2G4F, PLAC8, PLAU, PLCXD2, PLEK, PLEKHG4B, PLEKHS1, PLPPR1, PLXDC2, PNMA2, PNMA3, PNMA8A, PNOC, POF1B, POMC, PON3, POU2AF1, PPARG, PPM1E, PPP1R14C, PPP1R14D, PPP1R16B, PPP1R1A, PPP1R1B, PRAP1, PRDM1, PRDM8, PRELP, PRF1, PRIMA1, PRKCB, PRL, PRLR, PROM1, PROS1, PROX1, PRR15, PRRX1, PRRX2, PRSS1, PRSS3, PRSS33, PTCHD1, PTGER1, PTGIS, PTGS2, PTH2R, PTHLH, PTN, PTPN22, PTPN7, PTPRC, PTPRH, PTPRN, PTPRN2, PTPRO, PTPRR, PTPRZ1, RAET1G, RAET1L, RAI2, RAMP1, RAMP3, RARB, RARRES2, RASD2, RASGEF1C, RASGRF1, RASGRP3, RASL12, RASSF2, RASSF9, RBFOX3, RBP7, RCSD1, REG4, RET, RFLNA, RGMA, RGS1, RGS20, RHBDL3, RHCG, RHOH, RIC3, RIMS2, RIMS4, RIPOR2, RIPPLY2, RNASE1, RNASE6, RNASE7, RNF128, RNF150, RNF182, RNF186, ROPN1, ROPN1B, RORC, ROS1, RPRM, RPS4Y1, RRAD, RSPO3, RTN1, RTN4RL1, RUBCNL, RUNDC3A, S100A12, S100A5, S100A7, S100A8, S100A9, S100B, S100P, S1PR5, SAA1, SAA2, SACK1A, SACK1B, SACK1C, SALL1, SAMD11, SAMD5, SAMSN1, SASH3, SBSN, SCARA3, SCEL, SCG3, SCGB1A1, SCGB1D2, SCGB2A1, SCGB2A2, SCGB3A1, SCIMP, SCIN, SCRG1, SCUBE2, SDK1, SDR16C5, SELL, SEMA3A, SEMA3E, SEMA5B, SEMA6D, SERPINA1, SERPINA3, SERPINA5, SERPINA6, SERPINB13, SERPINB2, SERPINB3, SERPINB4, SERPINB5, SERPINB7, SERPINE1, SERPINF2, SERPING1, SEZ6, SEZ6L, SFRP1, SFTA2, SFTPA1, SFTPA2, SFTPB, SH2D3C, SHC4, SHISA2, SIRPA, SIX3, SLAMF1, SLAMF7, SLC1A3, SLC22A17, SLC22A3, SLC22A31, SLC26A9, SLC2A3, SLC34A2, SLC37A2, SLC39A5, SLC3A1, SLC44A4, SLC47A2, SLC49A3, SLC52A1, SLC5A1, SLC6A14, SLC6A15, SLC7A11, SLC9A2, SLC9A9, SLCO1B3, SLCO2A1, SLIT3, SLURP1, SMO, SMOC1, SMPD3, SNAI2, SNAP25, SNCB, SNCG, SOD3, SOSTDC1, SOX10, SOX11, SOX15, SOX17, SOX2, SOX21, SOX7, SOX8, SP140, SP5, SPARCL1, SPDEF, SPDYC, SPIB, SPINK1, SPINK4, SPINK7, SPN, SPOCD1, SPP1, SPRR1A, SPRR1B, SPRR2A, SPRR2B, SPRR2D, SPRR2E, SPRR2F, SPRR2G, SPRR3, SPSB4, SPTSSB, SRGN, SRPX2, SRRM3, ST18, ST6GALNAC1, ST6GALNAC5, ST8SIA1, STAC, STAC2, STEAP1B, STEAP4, STK32A, STMN2, STX19, STXBP6, SULT1B1, SULT1C2, SV2A, SYN1, SYT1, SYT11, SYT12, SYT4, SYT8, TAFA3, TAGLN3, TCEAL2, TCEAL5, TCF4, TCN1, TENM2, TENM4, TESC, TF, TFF1, TFF2, TFF3, TFPI, TFPI2, TGFBR2, TGFBR3L, TGM2, TGM3, THBD, THRSP, THY1, TINAG, TLCD3B, TLR10, TLX1, TM4SF18, TM4SF19, TM4SF4, TM4SF5, TM9SF1, TMC5, TMEM100, TMEM108, TMEM139, TMEM145, TMEM150B, TMEM156, TMEM158, TMEM179, TMEM200B, TMEM278, TMEM40, TMEM45B, TMEM47, TMEM59L, TMEM71, TMEM92, TMPRSS11D, TMPRSS11E, TMPRSS2, TMPRSS4, TMSB15A, TNF, TNFRSF10C, TNFRSF11B, TNFRSF13B, TNFRSF17, TNFRSF6B, TNNC1, TNNI2, TNNT3, TOX, TOX3, TP53AIP1, TP63, TREM1, TRIM15, TRIM31, TRIM54, TRIM7, TRIM9, TRO, TRPM8, TRPV2, TRPV4, TRPV6, TSHR, TSHZ2, TSPAN18, TSPAN8, TTC6, TUB, TUBB2B, UBD, UCN2, UGT1A10, UGT1A6, UGT1A7, UGT1A8, UGT2B7, ULBP2, UNC13A, UNC5A, UPK1B, USH1C, VANGL2, VASN, VEGFC, VGF, VGLL1, VIL1, VNN1, VSIG1, VSIG2, VSNL1, VSTM2L, VTCN1, WDFY4, WFDC5, WIF1, WNT5A, WNT7A, WNT7B, WT1, XG, XKR7, ZBP1, ZFP57, ZG16B, ZIC1, ZIC4, ZMAT4, ZNF114, ZNF423, ZNF469, ZNF521, ZNF677, ZNF69, ZNF750

Column: oncotarget-07-20773-s003.xlsx-S5-Unnamed_1
Caption: respectively, and genes deemed as key drivers of the clustering (meta-genes) are listed in **Tables S5A (human) and S5B (mouse)**
Genes (1273): A2M, A2ML1, AADAC, AARD, ABCA1, ABCA13, ABCC11, ABCC3, ABCC8, ABTB3, ACAN, ACKR3, ACOX2, ACSL5, ACTA1, ACTG2, ACTL6B, ACY3, ADAM23, ADAM33, ADAMTS1, ADAMTS10, ADAMTS15, ADAMTS9, ADAP2, ADCY2, ADD2, ADGRB1, ADGRE2, ADGRF1, ADGRF4, ADGRF5, ADGRG2, ADH7, ADORA1, AEBP1, AFF3, AGR2, AGR3, AGT, AIM2, AJAP1, AKR1B10, AKR1B15, AKR1C1, AKR1C2, AKR1C3, AKT3, ALB, ALDH1A1, ALDH1A3, ALDH3A1, ALDH3B2, ALDOB, ALKAL2, ALOX12, ALOX5AP, ALPK3, ALPL, AMIGO2, ANGPTL1, ANGPTL2, ANKRD18B, ANKS1B, ANKS4B, ANPEP, ANTXR1, ANXA10, ANXA13, AOC1, APBA2, APBB1IP, APCDD1, APOA1, APOBEC1, APOBEC3G, APOL4, AQP5, AR, ARHGAP15, ARHGAP40, ARHGAP9, ARHGEF38, ARHGEF6, ARL14, ARSI, ARSJ, ARSL, ART3, ASB2, ASCL1, ASPG, ATP10A, ATP10B, ATP12A, ATP1A3, ATP6V0A4, AXL, AZGP1, B3GALT5, B3GNT6, BAALC, BARX1, BATF, BATF3, BBOX1, BCAS1, BCL2A1, BCL2L15, BCL2L2-PABPN1, BEAN1, BEX1, BGN, BHMT2, BIN2, BIRC3, BLK, BMP2, BNC1, BNC2, BNIP5, BOC, BPI, BPIFA1, BTBD17, BTK, BTNL3, BTNL8, BTNL9, C14orf132, C16orf89, C19orf81, C1QTNF5, C1orf116, C2CD4A, C2CD4D, C4BPA, C4BPB, C5AR2, C5orf46, C6orf15, C9orf152, CA3, CA8, CABP4, CABP7, CACNA1B, CACNA1H, CACNA2D1, CADPS, CALB1, CALCA, CALD1, CALML3, CALML5, CAMK4, CAMKV, CAPN8, CAPN9, CAPNS2, CARD11, CASP14, CATSPER1, CAV1, CBLN1, CCDC190, CCDC3, CCDC68, CCDC8, CCL2, CCL20, CCL22, CCL24, CCL26, CCN2, CCNA1, CCND2, CCNP, CCR10, CCR7, CD109, CD19, CD200, CD22, CD27, CD274, CD300A, CD38, CD40, CD48, CD52, CD53, CD70, CD74, CD79A, CD79B, CD80, CD86, CDA, CDH13, CDH17, CDH2, CDH6, CDHR2, CDHR5, CDK5R2, CDSN, CDX1, CDX2, CEACAM5, CEACAM6, CEBPA, CELF3, CELF4, CEMIP, CERS3, CES1, CFAP298-TCP10L, CFD, CFH, CFI, CFTR, CH25H, CHGA, CHGB, CHI3L1, CHI3L2, CHP2, CHRD, CHRDL2, CHRM1, CHRM4, CHRNB2, CHST2, CITED1, CLCA2, CLDN16, CLDN2, CLDN6, CLDN8, CLDN9, CLEC17A, CLEC2B, CLEC7A, CLGN, CLIC5, CLIC6, CLPSL1, CLPSL2, CLRN3, CLSTN2, CLVS1, CNTFR, CNTN1, CNTN2, COL11A1, COL12A1, COL17A1, COL18A1, COL1A2, COL22A1, COL23A1, COL26A1, COL2A1, COL3A1, COL4A1, COL4A2, COL4A3, COL4A5, COL4A6, COL5A1, COL6A1, COL6A2, COL8A1, COL9A1, COX4I2, COXFA4L2, COXFA4L3, CP, CPLX2, CPXM1, CPXM2, CRABP1, CRCT1, CREB3L1, CREG2, CRHR1, CRIPTO, CRISP3, CRTAC1, CRYAB, CRYBA2, CSF2, CSF2RA, CSPG4, CST1, CST6, CSTA, CT83, CTNND2, CTSE, CXCL10, CXCL13, CXCL14, CXCL17, CXCL2, CXCL5, CXCL6, CXCL8, CXCL9, CXCR3, CYP24A1, CYP2C18, CYP2C9, CYP2S1, CYP2W1, CYP3A5, CYP4F11, CYP4F12, CYP4F3, CYTIP, CYYR1, DAAM2, DACT2, DAPL1, DCDC2, DCHS1, DCLK2, DDC, DENND2C, DHRS9, DIRAS1, DISP3, DKK3, DLGAP3, DLK1, DLL3, DLX5, DLX6, DMBT1, DMRT2, DNAJB13, DNAJC12, DNALI1, DNASE1L3, DOC2B, DOCK10, DOCK2, DOK5, DPEP1, DPYD, DPYSL5, DRD2, DSC3, DSG1, DSG3, DUOX2, DUOXA1, DUSP26, DYSF, DZIP1, EBI3, ECRG4, EDAR, EDDM13, EDIL3, EEF1A2, EFHD1, EFS, EGFL6, EGFLAM, ELAPOR1, ELAVL2, ELAVL3, ELAVL4, ELF5, ELFN2, ELN, ELOVL2, EMX2, EN1, ENHO, ENTREP1, EPB41L3, EPHA10, EPHA8, EPHX3, EPS8L3, EPSTI1, EREG, ERLN, ERN2, ERP27, ESR1, EVA1A, EVI2B, EXTL1, EYA4, F5, F7, FABP1, FABP7, FAM107A, FAM162B, FAM180A, FAM20A, FAM25A, FAM3D, FAP, FAT2, FBLL1, FBLN5, FBN2, FBN3, FBP1, FCER2, FCRL5, FCRLA, FDCSP, FER1L6, FERMT1, FETUB, FGA, FGB, FGD2, FGF18, FGFBP1, FGG, FGL1, FGR, FIBCD1, FLI1, FLNC, FLRT2, FMO2, FMOD, FNDC1, FOLH1, FOLR1, FOXA2, FOXA3, FOXC1, FOXE1, FOXF2, FOXG1, FOXI1, FOXJ1, FOXL2, FOXN1, FOXQ1, FRMD3, FRZB, FSD1, FST, FUT3, FUT6, FXYD1, FXYD6, FXYD7, FZD10, G0S2, GABRB3, GABRP, GAL3ST1, GALNT16, GALNT17, GALNT4, GALNT5, GAS1, GASK1A, GASK1B, GATA3, GATA6, GBP4, GBP5, GBP6, GCNT3, GCSAM, GDA, GDF15, GFRA1, GJA1, GJB1, GJB2, GJB4, GJB5, GJB6, GJC3, GLIS3, GLYATL2, GMFG, GNA14, GNAO1, GNG11, GNG2, GNG8, GOLT1A, GP1BB, GPA33, GPM6B, GPNMB, GPR15LG, GPR162, GPR173, GPR183, GPR35, GPR39, GPR87, GPX2, GRAP2, GREB1, GRIK5, GSDMC, GUCY2C, GYPC, HAP1, HBQ1, HCAR2, HCK, HCLS1, HECW1, HEPACAM2, HEPH, HGD, HGF, HHLA2, HIF3A, HKDC1, HLA-DMB, HLA-DOA, HLA-DOB, HLA-DPA1, HLA-DPB1, HLA-DQA1, HLA-DQA2, HLA-DQB1, HLA-DQB2, HLA-DRA, HLA-DRB5, HMCN1, HMGCS2, HNF1A, HNF4A, HNF4G, HOPX, HORMAD1, HOXA10, HOXA11, HOXA13, HOXB5, HOXB8, HOXC13, HOXD10, HOXD11, HOXD13, HOXD9, HPCA, HPN, HR, HRCT1, HS3ST1, HS3ST6, HSD17B2, HSPB8, HSPE1-MOB4, HUNK, ICAM2, ICAM4, ID4, IDO1, IFI16, IFI44L, IFNG, IGF1, IGF2, IGFBP5, IGFBP7, IGFBPL1, IGFL1, IGSF11, IGSF21, IHH, IL10, IL12RB2, IL16, IL17C, IL1A, IL1B, IL1RN, IL2RB, IL2RG, IL33, IL34, IL36G, IL36RN, IL4I1, IL6, INA, INHBA, INHBE, INKA1, INPP5D, INSM1, INSYN1, IQGAP2, IRAG2, IRF4, IRF8, IRX1, IRX3, IRX4, IRX5, ISLR, ITGAL, ITGB2, ITIH5, ITM2A, ITPRIPL1, IVL, IYD, JAKMIP2, JCHAIN, JPH2, KANK4, KBTBD11, KCNE3, KCNG1, KCNJ15, KCNJ16, KCNK15, KCNK3, KCNK9, KCNMB1, KCNQ2, KDR, KIAA0408, KIAA1755, KIF19, KIF1A, KIF5A, KIF5C, KIRREL2, KISS1, KISS1R, KIT, KLC3, KLHDC7B, KLHDC8A, KLHL14, KLK10, KLK12, KLK13, KLK5, KLK6, KLK7, KLK8, KPNA7, KRT1, KRT13, KRT14, KRT15, KRT16, KRT20, KRT23, KRT31, KRT4, KRT5, KRT6A, KRT6B, KRT6C, KRT75, KRT78, KRT81, KRT83, KRTDAP, LAMA1, LAMP5, LAPTM5, LCE3D, LCE3E, LCN15, LEFTY1, LGALS4, LGALS7, LGALS7B, LGI3, LGR5, LGSN, LHB, LHFPL7, LILRB1, LIMS2, LINGO1, LMO3, LMX1B, LPAR3, LPL, LRG1, LRRC26, LRRC31, LRRC4, LRRN4, LRRTM1, LSAMP, LSP1, LST1, LTA, LTB, LTBP2, LTF, LUM, LY6D, LY6G6C, LY6G6D, LY86, LY96, LYNX1, LYPD1, LYPD2, LYZ, LZTS1, MAF, MAGEA1, MAGEA10, MAGEA12, MAGEA4, MAL, MALL, MAPT, MARCO, MATK, MB, MDGA1, MECOM, MEF2C, MEI1, MEOX1, MEP1A, MFAP4, MFAP5, MGAT3, MGAT5B, MGP, MIA, MMP1, MMP10, MMP2, MMP24, MMP7, MMP9, MNDA, MOGAT3, MOXD1, MPPED2, MRAP2, MS4A1, MS4A8, MSC, MSI1, MSLN, MSX1, MT1A, MUC12, MUC13, MUC15, MUC16, MUC17, MUC19, MUC2, MUC21, MUC3A, MUC4, MUC5B, MUC6, MUCL1, MYBPC1, MYO1A, MYO1G, MYO7B, MYOM3, MYT1, MYZAP, MZB1, NAPSA, NCAM1, NCCRP1, NCF1, NCF4, NCKAP1L, NCMAP, NDRG2, NECAB2, NEUROD1, NEUROD2, NFASC, NGFR, NHERF4, NIPAL4, NKAIN1, NKD1, NKX2-1, NKX2-5, NKX2-8, NMNAT2, NNMT, NOS1, NOS2, NOVA1, NOX1, NOXO1, NPAS3, NPR1, NPR3, NPTX1, NPY, NPY1R, NR1I2, NRG1, NRN1, NRP1, NRXN1, NRXN2, NSG1, NT5E, NTF3, NTF4, NTNG2, NTRK2, NTRK3, NTS, NXPH3, OBP2B, ODAM, OGDHL, OLFM1, OLFM4, OLFML3, OSMR, OTX2, P2RY1, P2RY10, P2RY6, PADI1, PADI2, PADI3, PAEP, PAGE2, PANX2, PARP15, PARVG, PCDH7, PCK1, PCP4, PCSK2, PCSK9, PDE2A, PDK4, PDLIM3, PDPN, PDX1, PDZD4, PDZK1IP1, PDZRN3, PEG3, PELI2, PERM1, PGAP4, PGBD5, PGLYRP3, PGLYRP4, PHF21B, PHGR1, PHOX2B, PHYHIPL, PI3, PIANP, PIGR, PIP, PIP5K1B, PKD1L2, PKP1, PLA2G4F, PLAC8, PLAU, PLCXD2, PLEK, PLEKHG4B, PLEKHS1, PLPPR1, PLXDC2, PNMA2, PNMA3, PNMA8A, PNOC, POF1B, POMC, PON3, POU2AF1, PPARG, PPM1E, PPP1R14C, PPP1R14D, PPP1R16B, PPP1R1A, PPP1R1B, PRAP1, PRDM1, PRDM8, PRELP, PRF1, PRIMA1, PRKCB, PRL, PRLR, PROM1, PROS1, PROX1, PRR15, PRRX1, PRRX2, PRSS1, PRSS3, PRSS33, PTCHD1, PTGER1, PTGIS, PTGS2, PTH2R, PTHLH, PTN, PTPN22, PTPN7, PTPRC, PTPRH, PTPRN, PTPRN2, PTPRO, PTPRR, PTPRZ1, RAET1G, RAET1L, RAI2, RAMP1, RAMP3, RARB, RARRES2, RASD2, RASGEF1C, RASGRF1, RASGRP3, RASL12, RASSF2, RASSF9, RBFOX3, RBP7, RCSD1, REG4, RET, RGMA, RGS1, RGS20, RHBDL3, RHCG, RHOH, RIC3, RIMS2, RIMS4, RIPOR2, RIPPLY2, RNASE1, RNASE6, RNASE7, RNF128, RNF150, RNF182, RNF186, ROPN1, ROPN1B, RORC, ROS1, RPRM, RPS4Y1, RRAD, RSPO3, RTN1, RTN4RL1, RUBCNL, RUNDC3A, S100A12, S100A5, S100A7, S100A8, S100A9, S100B, S100P, S1PR5, SAA1, SAA2, SACK1A, SACK1B, SACK1C, SALL1, SAMD11, SAMD5, SAMSN1, SASH3, SBSN, SCARA3, SCEL, SCG3, SCGB1A1, SCGB1D2, SCGB2A1, SCGB2A2, SCGB3A1, SCIMP, SCIN, SCRG1, SCUBE2, SDK1, SDR16C5, SELL, SEMA3A, SEMA3E, SEMA5B, SEMA6D, SERPINA1, SERPINA3, SERPINA5, SERPINA6, SERPINB13, SERPINB2, SERPINB3, SERPINB4, SERPINB5, SERPINB7, SERPINE1, SERPINF2, SERPING1, SEZ6, SEZ6L, SFRP1, SFTA2, SFTPA1, SFTPA2, SFTPB, SH2D3C, SHC4, SHISA2, SIRPA, SIX3, SLAMF1, SLAMF7, SLC1A3, SLC22A17, SLC22A3, SLC22A31, SLC26A9, SLC2A3, SLC34A2, SLC37A2, SLC39A5, SLC3A1, SLC44A4, SLC47A2, SLC49A3, SLC52A1, SLC5A1, SLC6A15, SLC7A11, SLC9A2, SLC9A9, SLCO1B3, SLCO2A1, SLIT3, SLURP1, SMIM24, SMO, SMOC1, SMPD3, SNAI2, SNAP25, SNCB, SNCG, SOD3, SOSTDC1, SOX10, SOX11, SOX15, SOX17, SOX2, SOX21, SOX7, SOX8, SP140, SP5, SPARCL1, SPDEF, SPDYC, SPIB, SPINK1, SPINK4, SPINK7, SPN, SPOCD1, SPP1, SPRR1A, SPRR1B, SPRR2A, SPRR2B, SPRR2D, SPRR2E, SPRR2F, SPRR2G, SPRR3, SPSB4, SPTSSB, SRARP, SRGN, SRPX2, SRRM3, ST18, ST6GALNAC1, ST6GALNAC5, ST8SIA1, STAC, STAC2, STEAP1B, STEAP4, STK32A, STMN2, STX19, STXBP6, STYXL2, SULT1B1, SULT1C2, SV2A, SYN1, SYT1, SYT11, SYT12, SYT4, SYT8, TAFA3, TAGLN3, TCEAL2, TCEAL5, TCF4, TCIM, TCN1, TENM2, TENM4, TESC, TF, TFF1, TFF2, TFF3, TFPI, TFPI2, TGFBR2, TGFBR3L, TGM2, TGM3, THBD, THRSP, THY1, TINAG, TLCD3B, TLR10, TLX1, TM4SF18, TM4SF19, TM4SF4, TM4SF5, TMC5, TMEM100, TMEM108, TMEM139, TMEM145, TMEM150B, TMEM156, TMEM158, TMEM179, TMEM200B, TMEM278, TMEM40, TMEM45B, TMEM47, TMEM59L, TMEM71, TMEM92, TMPRSS11D, TMPRSS11E, TMPRSS2, TMPRSS4, TMSB15A, TNF, TNFRSF10C, TNFRSF11B, TNFRSF13B, TNFRSF17, TNFRSF6B, TNNC1, TNNI2, TNNT3, TOX, TOX3, TP53AIP1, TP63, TREM1, TRIM15, TRIM31, TRIM54, TRIM7, TRIM9, TRO, TRPM8, TRPV2, TRPV4, TRPV6, TSHR, TSHZ2, TSPAN18, TSPAN8, TTC6, TUB, TUBB2B, UBD, UCN2, UGT1A1, UGT1A10, UGT1A6, UGT1A7, UGT2B7, ULBP2, UNC13A, UNC5A, UPK1B, USH1C, VANGL2, VASN, VEGFC, VGF, VGLL1, VIL1, VNN1, VSIG1, VSIG2, VSNL1, VSTM2L, VTCN1, WDFY4, WFDC5, WIF1, WNT5A, WNT7A, WNT7B, WT1, XG, XKR7, ZBP1, ZFP57, ZG16B, ZIC1, ZIC4, ZMAT4, ZNF114, ZNF423, ZNF469, ZNF521, ZNF677, ZNF69, ZNF750

Column: oncotarget-07-20773-s003.xlsx-S5-Unnamed_3
Caption: respectively, and genes deemed as key drivers of the clustering (meta-genes) are listed in **Tables S5A (human) and S5B (mouse)**
Genes (229): ABRA, ACOD1, ACSM3, ACTA1, ACTG2, ACTN2, ACTN3, ADAMTS16, ADAMTSL1, ADIG, ADIPOQ, ADRB3, AMPD1, ANGPT4, ANK1, ANKRD2, ANKRD23, ANKRD37, APOBEC2, AQP2, AQP5, ARG2, ART1, ASB11, ASB5, ASGR2, ASPRV1, ATP2A1, BTG3, C1QTNF3, CACNA1G, CACNA1S, CACNG1, CACNG6, CAMK2N1, CAP2, CASQ1, CDKN2A, CDKN2B, CFD, CIDEA, CIDEC, CKM, CKMT2, CLEC11A, CLEC4E, CLSTN3, CMYA5, CNN1, COBL, COL10A1, COL11A1, COL8A1, COL8A2, COX6A2, CPLX2, CPT1B, CRABP2, CSF3, CSN3, CSRP3, CTXN1, CX3CR1, CXCL1, CXCL2, CXCL3, CXCL5, CXCR2, CYP2E1, DACT3, DHRS7C, EEF1A2, ENO3, EPHA3, EPHB6, F10, FAM171A2, FBXO40, FCGBP, FHL2, FITM1, FOSB, FOXS1, FPR1, FPR2, FZD2, GDPD3, GLI1, GNG8, GP1BB, GPD1, GPR34, GPR84, H2AJ, HCAR2, HHATL, HJV, HRC, IER5L, IGFN1, IL18RAP, IL1A, IL1R2, IL36G, INHBA, ITGA11, ITGB1BP2, ITGBL1, ITIH4, JAML, JSRP1, KCNA7, KCNC4, KCNE3, KIF26B, KLHL31, KLHL40, KLHL41, KRT8, LDB3, LMOD2, LMOD3, LSM5, LTF, LY6D, MAP6, MARCO, MB, MDK, MEFV, MLIP, MMP8, MRAP, MXD1, MYBPC1, MYBPC2, MYBPH, MYF6, MYH1, MYH2, MYH4, MYH7, MYL1, MYL11, MYL2, MYL3, MYLK2, MYLK4, MYO18B, MYOM1, MYOM2, MYOT, MYOZ1, MYOZ2, MYPN, NAA38, NCAM1, NEB, NRAP, OBSCN, ORM1, OSR2, PCK1, PDLIM3, PGAM2, PHKG1, PIEZO2, PLIN1, PLIN4, PPP1R27, PRRX2, PTPRN, PVALB, PYGM, RBFOX1, RETN, RPL22L1, RPL3L, RYR1, S100A8, SARDH, SCAND1, SCN4B, SERPINB2, SEZ6L2, SGCA, SGCG, SH3BGR, SLC36A2, SLN, SMIM1, SMPX, SMTNL1, SMYD1, SORCS2, SP6, SRL, ST8SIA2, STAC3, STRA6, SYNPO2L, SYPL2, TARM1, TCAP, THRSP, TMEM182, TMEM233, TMEM38A, TMOD4, TNNC1, TNNC2, TNNI1, TNNI2, TNNT3, TRDN, TREM1, TRIM54, TRIM63, TRIM72, TTN, TXLNB, UCP1, VGLL2, WFDC2, WIF1, WNT11, WSCD1, XIRP1, XIRP2
